Source: Rummagene, which extracts columns of genes from supplementary tables. Genes are given as human symbols even where the study used another organism, and not in the table's order.

Genes (414): PER2 PLEC TAL1 TBCB ERCC6L CHN2 MECOM RLIM MITF ACADM ATF2 TTK STAT5A SHMT2 SMAD5 ENO1 RAB7A APLP2 TYK2 MUC1 KDM3B SNAI1 GIT1 MET SH2B1 PFKFB3 RFX5 ANP32A LDB1 RACK1 SIK3 MAPK14 PLD1 CDC25C SMC3 ARHGAP35 MED13L ILK STIM1 UBA1 TRAF2 SND1 FUS GEM NTRK1 LMTK2 TTC5 MAPK12 SOD1 PBK SPRY2 RANGAP1 GATA1 IRAK4 INSR MYBBP1A RANBP2 KAT5 NUMA1 EIF4EBP1 ITGB3 NFKB2 GATA2 UBTF LDHB BID HDAC7 NCK1 WNK1 DNMT3A RPS6KA3 STK11 IRF5 GTF2I PKM MAP2K3 CEBPB YWHAG DYNLL1 NME1 PLSCR1 SLC7A11 MAVS RUNX3 ITGAL KAT7 TERF1 HK2 PRPS2 STAT5B GRK2 WDR62 HSPB1 AKT1 PARK7 RAP1GAP TP53RK TANK CSNK2A1 RHOT2 DHODH RPS6KA4 HSPA9 TRIM24 ATG9A CASP7 SHC1 CCDC88A EP300 ADAM17 NFKB1 HDAC6 RANBP9 ANAPC1 PTK7 ZNF148 MARK3 TIMELESS TRADD LRRK1 NFE2 ATM MYO1C CTNND1 TGFBR1 PGAM1 SNCA LPIN1 NES PFKFB4 WBP2 IRF3 MAPKAPK2 CREB1 TOPBP1 TP63 NCOR2 UBE2I SPEN AMFR ARMC10 MAP4K1 GPHN CDKN1A JAK1 PSEN1 FBXW7 PRKN UHRF1 AURKA PIK3CB CASP6 CSRP1 MSN RASA1 PTEN TBXA2R GSN NRBF2 TSG101 TAB2 NFATC1 GLS GNAQ RALA CALM1 CAMK1 BMPR1A RCSD1 BCL2L1 SHMT1 KIF13B NFKBIB ADD1 PRKCB PIK3R2 ARAF ID2 PPM1A SRC STK38 APAF1 JUP TAOK1 BCL2 BAK1 DPYSL2 NBR1 CAPZA1 FLI1 CIITA CDK3 NACA GNA13 MFN2 IQGAP1 PPP3CB PPARG GRB10 FLNA NUAK1 PPME1 YWHAB FHOD1 CENPU MYL6B TCF3 ANXA1 CFL1 TFEB POU2F1 RPS3 BLVRA TRIM28 PPP1CC CAV1 DAPP1 FLCN FER ITGB2 GAB1 PPAT CAMKK1 TGFB1 CHD2 ANGPT1 DES ZDHHC5 NFKBIA PCNA USF2 ARHGDIA HMGA2 EEF2K SIRT4 IDH2 MAPK9 TRIOBP OGT CLSPN TNK2 MTOR WAS LYN E2F1 GRAP PLA2G4A EEF1A2 TET2 SMAD2 LASP1 HSD17B10 GABARAP MARK2 MAP2K7 PIM2 RAD17 VAMP2 CDK9 ATR CDT1 REL LARP7 SRI DAXX XIAP PPP1R12A POLR2A SLC19A1 PLK1 CSNK2B CARM1 MCM2 TUBB OXSR1 PRKD1 DAP PLCG2 RNF111 HSPA1A CDK1 IMPDH1 TOPORS HMGA1 PRKAA2 KDM6A NUMB STAM2 BCAR1 MFN1 CC2D1A EIF4G2 ARHGEF12 HSF1 LARP6 G6PD PPP3CA KRT8 ARHGEF2 ACTN4 DOK1 NR3C1 PGM1 VIM CCDC50 PRKCD FADD LMNA IKBKB EIF2S1 MAPK6 DDX3X ETV6 WEE1 MYC HIRA SOCS2 RANBP3 CYLD AURKB ESPL1 KHDRBS1 RAD51 PI4KB FOXN3 SMAD4 NFAT5 RELA CDC27 SP1 XPO1 TBL1XR1 STAT2 WDR45B MYLK PA2G4 SIRT3 MAD2L1 CDK5 EZR CAPN2 SIRT1 CLIP1 MED1 AXIN1 TAB1 PARP1 CCNT1 CDC42 NCOA3 PPP2CA PRDX1 KIF2C TNFRSF1A IRAK1 FES NCOA2 LATS2 IRAK3 ILF3 CTTN NF2 TRIM25 EPB41 BCR ACSS2 ACLY SMAD3 CASP3 MAP2K4 STAT1 RACGAP1 NUP50 RAF1 SOS1 VAV1 EIF2AK2 CRK GSK3A CEP55 DNM1 DAB2 DNM2 IMPDH2 PIK3C3 WRN RB1 RPTOR PRKAR1A BTK LIMK2 IGF1R ARPC1B ROCK2 EGFR TP53 NEDD1 RIPK1 DNMT1 NCOR1 PABPC1 MAPK8 LRP6 DVL2 APC BRAF BUB1 WT1 RBPJ PRKCE PTPRC CRKL FLT3 SYNE3
Column: 12964_2025_2185_MOESM2_ESM.xlsx-Druggability_Score_Table-BCR-ABL_independent_network_nodes_Table_S5_ranking_according_to_the_Druggability_Score

Genes (428): GATA1 DAB2 LMNA APAF1 PFKFB4 SMAD5 MARK2 MYO1C DAPP1 RHOT2 DHODH NEDD1 MAVS DDX3X UHRF1 PA2G4 AURKB GTF2I TYK2 MAD2L1 CAV1 ZNF148 NUMA1 HSPB1 JUN NACA YWHAB LMTK2 SOD1 CAMK1 ATG9A CCDC88A FLT3 SIRT4 FER MED1 FUS SNAI1 CREB1 TGFBR1 RAB7A NCK1 MAPK6 RASA1 IKBKB PABPC1 IKBKE PRDX1 SIRT1 POU2F1 NFKB2 PI4KB SMAD2 PLEC STK11 CLSPN BTK MAP2K4 PBK NCOR1 RAF1 RPTOR NCOR2 PFKFB3 DAXX RACK1 RIPK1 MAP2K7 CTNND1 TFEB DVL2 PSEN1 HDAC7 TRIM28 NCOA2 DAP CSNK2A1 MYBBP1A BID ILF3 WBP2 PRKCB TOPORS LRP6 ADD1 MAPKAPK2 MARK3 PRKD1 RACGAP1 NES SHMT2 PRPS2 ACADM APLP2 IRAK4 ANGPT1 TNK2 NBR1 TERF1 CASP7 JAK1 ILK FOXN3 CASP3 TIMELESS CLIP1 STAT2 PPP2CA PPAT WNK1 TCF3 GLS CCDC50 NUMB PRKAR1A TP63 IRF3 CDC27 STAT5B ENO1 PARP1 CAPZA1 PTEN PRKCE TGFB1 CYLD CEBPB PPM1A HK2 CAPN2 CDT1 IRF5 LARP6 SIK3 IMPDH1 MSX2 PIK3CB NME1 DNMT1 CDKN1A LYN SIRT3 STAT5A E2F1 MFN2 NFATC1 CASP6 PER2 ANAPC1 WDR45B ITCH PLD1 ARAF MITF RCSD1 EPB41 LATS2 REL HSD17B10 IRAK1 RPS6KA4 EIF4G2 FLNA MET DNMT3A BAK1 PCNA MYC PRKAA2 RBBP8 LPIN1 PRKN STIM1 FLI1 NFKBIA ARMC10 RANBP2 OXSR1 LRRK1 GATA2 PTK2 MAPK8 ADAM17 BCAR1 DES SOCS2 VAV1 WAS EGFR HSPA1A BUB1 RPS3 TRIM24 TAB1 PPP3CA PLK1 CARM1 TAB2 SRC CALM1 EEF1A2 TBCB CSNK2B RLIM LDB1 MECOM INSR NCOA3 IGF1R SMAD4 ANXA1 APC RAD17 CIITA FES ARPC1B CDK5 HSPA9 ACSS2 SMAD3 RANGAP1 MUC1 GRK2 TOPBP1 CDC25C LARP7 PLA2G4A WT1 NF2 PIM2 PLCG2 PPARG XPO1 NR3C1 ITGB2 PPP1CC SYNE3 BMPR1A RB1 TET2 EZR ZDHHC5 AMFR RUNX3 MCM2 POLR2A NRBF2 SH2B1 PTK7 MAPK14 IQGAP1 CENPU MED13L PKM KDM6A CHN2 CDC42 SMC3 TANK SRI ANP32A HIRA TRIM25 GPHN RANBP9 SOS1 STAT1 TAL1 TP53RK FADD SND1 CRK TRADD KIF2C MYLK TAOK1 ID2 NFKB1 PLSCR1 IDH2 DNM1 KIF13B ARHGEF2 ESPL1 ETV6 SGK1 GAB1 RPS6KA3 WDR62 TTC5 UBTF NFAT5 RANBP3 WRN GNA13 GIT1 MYL6B SPRY2 BLVRA GSN ACTN4 AXIN1 ARHGAP35 ROCK2 DOK1 NFKBIB RELA CRKL PIK3C3 XIAP BCL2L1 CFL1 SREBF1 CEP55 MAP4K1 SLC7A11 ERCC6L LIMK2 PARK7 G6PD HSF1 LASP1 HMGA1 ITGB3 UBE2I TNFRSF1A FBXW7 RAD51 CHD2 HMGA2 HDAC6 GSK3A PAK1 PPP1R12A RBPJ ITGAL KHDRBS1 RFX5 UBA1 BRAF DNM2 CSRP1 PHF8 EIF2AK2 PGM1 RNF111 STK38 CDK3 ATF2 ATR TP53 GRAP USF2 BCL2 CCNT1 TUBB GRB10 VAMP2 IMPDH2 GABARAP EP300 EIF2S1 DPYSL2 RALA SLC19A1 PPP1R15A FHOD1 BCR TTK VIM CDK1 EIF4EBP1 GEM PGAM1 MFN1 MAPK12 SNCA MAPK9 KRT8 SHMT1 CDK9 SHC1 TRAF2 SPEN JUP LDHB KDM3B DYNLL1 AKT1 KAT7 IRAK3 PPP3CB AURKA TBL1XR1 NTRK1 ARHGDIA TBK1 PIK3R2 KAT5 TSG101 PTPRC YWHAG NFE2 MSN FLCN RAP1GAP ACLY EEF2K MTOR GNAQ CAMKK1 NUP50 CDK4 TBXA2R MAP2K3 OGT CTTN PPME1 SP1 CC2D1A STAM2 PRKCD ATM ARHGEF12 WEE1 CARD11 NUAK1 TRIOBP
Column: 12964_2025_2185_MOESM3_ESM.xlsx-BCR_ABL-ind_network_nodes_438-Nodes_of_the_subnetwork_of_K562-R_vs_K562_network_connecting_disregulated_receptors_to_apoptosis_and_proliferation_phenotypes

Genes (231): RELA SH2B1 TAL1 MYLK GSK3A CRKL ROCK2 SOS1 AURKB WT1 SND1 GIT1 TET2 NF2 SMAD5 SPEN TP53 RCSD1 IRAK1 STAT5A RBBP8 TAB1 GEM TGFBR1 ANAPC1 BTK FUS MAPK9 STAT1 PHF8 TBK1 ILK TOPBP1 RNF111 MAPK14 CDKN1A PRKCB FLNA TYK2 HSPA1A PTEN JUN ARHGEF12 SP1 SIRT3 CDK1 MAVS TRAF2 MAPK6 GRK2 IGF1R BCR EIF2AK2 CYLD TNFRSF1A NFKBIA PIM2 MARK2 EPB41 ATM CSNK2A1 PPP3CB SMAD4 CALM1 BLVRA RAB7A RB1 LIMK2 MSX2 TRIM24 CTNND1 TNK2 PPME1 PPP1CC ADAM17 TANK WDR45B AMFR VAV1 ATR MYC MET NFKB1 APAF1 PBK RASA1 WDR62 PARP1 NUMB TTK IKBKE IQGAP1 LRRK1 DAXX CHN2 KDM6A CDK5 MECOM RAF1 CREB1 RPS6KA3 MAP2K4 BAK1 TAOK1 FLT3 SRC PPM1A CEBPB NME1 SMAD3 RACK1 CAMKK1 JAK1 TOPORS FER PRKCD TRIM28 PTPRC PKM IRAK4 CASP7 PPP1R15A RACGAP1 PRKAA2 PTK2 MITF ID2 PLK1 TRADD PAK1 CAPN2 CASP3 IKBKB CIITA FES BCL2L1 TTC5 SIRT1 PPP2CA MAP2K7 WNK1 CDK3 BUB1 CDC27 RLIM SGK1 AKT1 MAP2K3 GNA13 PRKD1 STK11 AXIN1 GRB10 XPO1 SOD1 EZR STK38 FOXN3 PRKCE GABARAP RANBP3 DVL2 SHC1 UBTF EP300 ARHGDIA DAB2 PER2 FADD EGFR RIPK1 DDX3X CASP6 LYN CAMK1 IDH2 NR3C1 TBXA2R SNCA TP53RK XIAP GTF2I RBPJ PFKFB4 PPARG NUAK1 BRAF DNM2 BMPR1A IRAK3 SREBF1 TUBB NTRK1 ATF2 NCOA2 MAPK12 SMAD2 GNAQ ANXA1 TRIM25 OXSR1 NCK1 WEE1 RPS6KA4 SIK3 BCL2 CRK ITCH INSR MTOR LATS2 PPP3CA NBR1 MAPK8 CSNK2B GATA1 CDK9 TP63 CDK4 FBXW7 PLCG2 STAT2 AURKA PIK3CB NUMA1 CDT1 PRKN ARHGAP35 MAPKAPK2 BID UBE2I
Column: 12964_2025_2185_MOESM3_ESM.xlsx-BCR-ABL-ind_network_edges_987-Edges_of_the_subnetwork_of_K562-R_vs_K562_network_connecting_disregulated_receptors_to_apoptosis_and_proliferation_phenotypes

Genes (422): WBP2 BCR TUBB IMPDH2 PGAM1 PPP1R12A DAP GNAQ MAP4K1 HK2 PLA2G4A NUMA1 WRN MAPK6 RANBP9 SLC7A11 BID EEF2K LARP7 CASP7 CTTN SOS1 BCAR1 CAPZA1 JUN TCF3 CDC27 TFEB ZDHHC5 KDM3B MARK2 YWHAG IMPDH1 NRBF2 ADD1 KAT5 APAF1 MAPK8 CHN2 CARD11 UBTF GRB10 MAPKAPK2 MED13L SPEN POLR2A ARAF DOK1 ACLY SHC1 XIAP CTNND1 MAP2K4 OGT TTC5 GIT1 RANBP2 ARHGDIA TOPBP1 SMAD2 GATA2 NCOR1 EP300 TET2 ENO1 FHOD1 APLP2 ITGB3 NEDD1 TERF1 STAT1 LYN CAMKK1 PBK STAT5A NUP50 UBE2I FADD MTOR WT1 LIMK2 SLC19A1 AMFR ARHGEF2 ANP32A G6PD EPB41 TP53RK CDK4 KDM6A LDB1 ATF2 DNMT1 CCDC88A MAD2L1 BUB1 PARP1 KAT7 PABPC1 PIM2 FER SMAD4 CDK3 JUP PRKCE RALA ATM CARM1 NCOR2 DAB2 MARK3 BRAF NCK1 HSF1 IQGAP1 DDX3X PPP1CC EIF4EBP1 CIITA FOXN3 CDT1 CSNK2B CFL1 SREBF1 PAK1 SIRT4 GRAP STIM1 LRRK1 TIMELESS MSN PRKN WDR62 DNM1 SP1 PLEC PIK3CB NTRK1 RAP1GAP NFKBIA PTK2 EIF2S1 CRKL LMTK2 RASA1 CYLD IRAK4 HSPA9 PLD1 TRIM24 RLIM SIRT3 LDHB LASP1 MYC MAP2K3 AXIN1 CEP55 SRC ANAPC1 TGFB1 RAD17 MFN1 HDAC6 RAF1 UBA1 PLSCR1 AURKB TBCB RAB7A FES ARHGAP35 STAT5B SYNE3 PPME1 TRIOBP MSX2 PER2 TNK2 MAVS TRAF2 DNMT3A PGM1 ACTN4 CDK5 ANGPT1 JAK1 RPS6KA4 XPO1 PARK7 RHOT2 STAM2 ITGAL E2F1 FLI1 TTK PRKAR1A LATS2 STK38 TANK RPS6KA3 CCNT1 FBXW7 NFKB2 ACADM MECOM GTF2I TBL1XR1 DVL2 IRAK3 VAMP2 NR3C1 LMNA NFAT5 NCOA3 OXSR1 KHDRBS1 HSD17B10 ITGB2 SHMT1 CASP3 CLIP1 MAP2K7 ARPC1B PA2G4 EZR REL USF2 GPHN MUC1 ACSS2 EIF2AK2 BCL2L1 ARHGEF12 YWHAB NFE2 GLS CSNK2A1 RELA PRKAA2 TRIM25 MET PPP3CB CDK1 PKM SMAD5 INSR CC2D1A DPYSL2 RFX5 SGK1 SMC3 LARP6 RBBP8 RPS3 HMGA2 VAV1 IKBKE NME1 GRK2 ID2 TRIM28 ILF3 FUS BMPR1A DAXX CDC42 NBR1 CDC25C CASP6 GSN PPP3CA TSG101 CALM1 IRF3 ARMC10 SH2B1 ITCH PFKFB3 ATG9A RPTOR FLNA GAB1 CHD2 PTEN IRAK1 MAPK12 PPAT PRPS2 HSPB1 PIK3C3 SOD1 CENPU AKT1 PPP2CA ERCC6L MYLK ZNF148 RUNX3 PRKD1 CRK PHF8 VIM STAT2 BTK PRDX1 SHMT2 RANGAP1 STK11 GNA13 WDR45B MYO1C MITF MYL6B ETV6 PSEN1 SNAI1 NUAK1 SIRT1 NF2 RANBP3 GABARAP PCNA NUMB PTK7 RBPJ MED1 RACGAP1 SND1 EEF1A2 KRT8 TAB2 RB1 PLK1 RAD51 MFN2 CAV1 IDH2 PIK3R2 TRADD TOPORS CREB1 EGFR GATA1 ADAM17 EIF4G2 MAPK14 HMGA1 RCSD1 TYK2 PPM1A SRI WAS CDK9 TP53 FLCN PRKCB BLVRA SOCS2 SPRY2 TP63 MCM2 MAPK9 TAB1 DAPP1 BCL2 BAK1 SNCA ESPL1 RNF111 DES TBK1 RIPK1 CLSPN NCOA2 LRP6 WEE1 NFKBIB CCDC50 TAOK1 SMAD3 CSRP1 PPP1R15A PRKCD HDAC7 CAMK1 AURKA GEM ATR GSK3A DYNLL1 CAPN2 LPIN1 NFATC1 DNM2 NACA HIRA ROCK2 ILK CEBPB IKBKB NFKB1 WNK1 IGF1R PFKFB4 PLCG2 UHRF1 RACK1 ANXA1 KIF2C APC HSPA1A NES TAL1 PI4KB DHODH IRF5 SIK3 KIF13B MYBBP1A CDKN1A POU2F1
Column: 12964_2025_2185_MOESM3_ESM.xlsx-BCR-ABL-ind_network_edges_987-Unnamed_1

Genes (2159): TOR1A DNAJC6 PRG2 GRSF1 RNF34 SF3B2 VDAC1 KRT1 EIF3F SUMO1 NAB2 SNAPIN HDLBP FAAP100 UFD1 ZNRF1 UPF2 VAPA TRIM38 RPS6KA2 UBE2E1 NCAPH CSRP1 NUDT1 SHMT2 SYTL1 PRKCZ VPS18 DNM1 CRK AGAP2 MYL4 PIK3AP1 NDRG1 COX7A2 PGK1 LMO2 GTF3C5 PIK3R1 CRBN UGT8 GLA SNX6 NDUFA10 PACSIN1 TXNIP LGALS3BP ATP5F1A RNF126 KLC2 PDHA1 EIF4G2 PTPMT1 KNTC1 MAX CSNK1A1 TNFRSF10A SRI RHEB HERC1 PURA HAUS7 AFF4 PACS1 HPS1 RBBP4 RNF4 NSFL1C EYA3 SLC6A2 MAPK3 SMG1 RRM2 AATF EIF4G3 VAV2 SNX27 MAP3K13 CLTA PPP1CC FH GCLC MKRN2 LBR NEK1 AMFR F2RL3 AAAS ID1 ZDHHC5 KIF23 RAB4A NBN STON2 TRIM23 SEC16A CTPS2 EPX PGD SLC25A4 LNPEP CASP9 ITGAL MAPK1 TCP1 SEC61B PABPC1 CORO1C KPNA2 YES1 SNX5 ADAM15 KARS1 SPG11 TGM2 TSSK2 ATP5ME SOD2 NDUFB3 CTSB ASPM SUMO2 PRSS21 KMT2C CDC73 RPS6 INO80C PAIP1 CDC42BPA RPL3 DCAF4 ZBED1 SLC1A5 DHCR24 PRKAR1A CDC7 CHMP6 PACS2 DUSP9 ENDOG SQSTM1 MRPS5 RPL35 DCAF15 MSH6 PIAS1 KLHL42 CCNC PGAM1 GNAI3 TCF12 NEK4 SLC7A11 PRPF3 RETREG3 RPL14 CAMK2G CCT2 RNF220 PPP2CA RIF1 POLA1 FBXL18 PDIA6 MED24 SRP19 HMGB1 ZNF217 RPL11 DGCR8 ZMYM2 CPSF3 PICALM EHMT1 LAMTOR3 CNOT7 TFAM ANKRD13A PLEC KDM6A DDX46 DTL ATF2 CHKA GGA1 PCCA DAPK3 BICD2 ENSA SELPLG STAT5B TUBB6 REPS1 TRIM21 IMPDH1 ARFIP1 TUBGCP4 PDK3 TBL1XR1 TIMM17A SLC19A1 PLCB3 NDC1 EHMT2 SF3B5 ICAM1 SLC39A7 CDK3 GRN ATP5F1B TALDO1 RIOK2 SLC2A3 NUF2 ARID1B ANXA1 KLF3 ARMC10 CTDSPL2 RBBP7 KLHL22 PPP1R12A PHF12 ELOVL5 PEX5 TRIM41 MASTL OFD1 LDHB PDK1 MAP4K4 PPIF UBQLN4 TJP2 CLSPN PFKFB4 NONO CDK10 PSEN1 TLK2 UCHL5 ZW10 MOV10 MLF2 HOXB9 HTT PRKCD CTNNA1 ARHGDIA CARHSP1 TK1 DVL3 MAN1A1 VPS41 KNSTRN PTPN1 CLASP2 AAK1 NCKIPSD EXOSC6 MOK TGFBRAP1 EIF4B STK24 NME1 MAP4K5 MCM10 ANK1 BUD13 AARS2 HSPA6 GRAP2 CENPM GLMN DGKA PLOD1 NDUFA7 EIF3H ITGB6 PTMA APOB FANCA VIM COL18A1 CHD3 HSPG2 JAK2 CIP2A VRK3 PTPRCAP NUDC RAPGEF1 SOS1 SEH1L DNAJC19 GTF3C2 LAT PLXNA1 PYGB RNF40 CYC1 PLIN2 SATB2 LAPTM5 KPNA4 RHOA BSG NKRF MDK TPM4 BAIAP2L1 AGPAT5 GABARAPL2 CENPT BABAM1 MSL2 PTPN6 RIPK3 ACO2 RPTOR MAPK6 DDX20 CEP41 PINK1 EIF3L NSD1 PIK3CA CDC25C HEXIM1 INO80 NEK3 NSL1 CCT3 UBE2F SPART GRK1 DOK1 CEMIP2 HNRNPA1 GATAD2A UBE2Z POLR2I CUL7 DDX41 BCL2L1 DIDO1 S100P STAR RXRB MRPS21 CCT8 GYS1 OTUD7B LSM4 MED15 THRAP3 CDKN1C UBE2Q1 ATG3 PSPC1 NUTF2 SMARCAL1 MRPL13 TAL1 MRPL37 AMBRA1 ATP1B1 COX5B FANCI ACADVL PSMD11 CETN3 TBK1 MTHFD1L NRF1 PCNP COPE GATA1 RPL34 CPSF6 GEMIN5 XRCC1 UBE2S ALDH2 PDGFRB CKB NDFIP2 LCP2 SPI1 PSMD3 ASH2L RABEP2 ERBIN ELOC DICER1 GTF2E1 EIF2S2 ERCC3 NFYC RPL31 BAG3 PRKACA ZMYND11 MED6 RPL23A POLR2H SLFN11 RPLP2 VAPB NDUFA13 RAD51C ATP5MG SHCBP1 MED27 IKZF4 RREB1 SIRT2 MRPS11 CHD1 GRK4 POLB RNF114 ETF1 EIF3D LPP RALBP1 CDK14 UQCRC2 YBX1 RAD50 PTK6 PPP1R12B ACSL4 WNK4 KNL1 UBE2L6 AHCTF1 ACSS1 STK26 RBL2 UBN2 POLE4 BABAM2 NELFA TGFBR1 C9orf78 SEC22B INF2 MED13L COX7C HIP1 ELOB RPS11 CERS4 CARS2 VRK2 PRC1 ATP2A2 CDKN2C WT1 IBTK ACSS2 ARHGEF6 ATR NUP214 GRK3 MFGE8 PLRG1 PCCB PASK CIRSR SRSF3 NR3C1 XXYLT1 MED11 DAGLB LZTR1 TP53BP1 SART1 BAG6 MRPL14 HBD SETMAR TFB2M TFAP4 FANCD2 KEL SH3BP1 DNAJC3 RPS20 EIF2S1 HPS5 GTF2H4 FAM20C XPC GSK3B EAF1 CHAF1A RNF130 SLC27A6 SDE2 SNRPD3 SDHB PIH1D1 PBK MAP3K1 TEC MACROH2A1 AKR1C2 PSPH ATG5 SEMA4D TDP2 TFCP2 CCNB1 SUN2 PATZ1 KIF2C MORF4L1 CHMP5 NAA30 HUWE1 GGH MDM2 DDX24 UBE2A MDN1 WWOX INTS10 MARK2 EXOC2 RPL5 IMP3 PCK2 NEFH PSMD8 RPL7A ITGA2B AIP HBE1 PFDN4 TFEB NUP210 DPH5 ATP2C1 NFATC2IP ECE1 LAMTOR4 MED4 ADAM17 ALAS2 ACOX1 ITGAX PCGF6 RGS14 MAVS PSMD4 KDM5B ZHX1 USP36 FADD CBX3 SIPA1L1 GTSE1 SMARCA2 DIP2A KANSL1 FXN KRT18 HAUS8 RNF138 COMT TLK1 AP3M2 SCP2 NRBF2 SLK NFE2 ELOVL1 SLC27A4 MLLT10 PXN IRF2BP2 NAMPT PDCD5 WASF2 RUNX3 ISCU PHC2 AKT2 ERAP2 NCBP2 LDB1 FCGR2B BRD8 TTC5 MYBBP1A HDAC1 RAB13 TMED10 KLF1 RPS26 CDC5L ENG USP24 MYL12A SLBP NDUFV3 TUBB1 PSMC5 PTEN JMJD6 RPS3A CTNND1 DHX33 FANCL PRIM2 PIGO CD2AP MRPS14 LAMP2 NCAPD3 GLUD1 NDUFB8 ZC3HC1 TAF6 UBE4B CHMP4B DSN1 ODC1 GTF2F1 CDCA5 MSL3 FURIN PPAT SP4 PARL HGS TPM1 CEP76 VAMP3 NXF1 INTS12 DCTN1 PPP2R5D PAK4 ATIC CHD7 HDAC3 ERF GAPDH MUTYH VKORC1L1 NR2C2 BAD FGFR2 INO80E TOPBP1 USP16 TAX1BP1 DDX3X CTTN RALGAPA2 AKAP1 SRPK1 COX7B SNAP23 ARFIP2 TOM1 DNMT1 SUV39H1 C1D CELF2 NADK2 PTK2 RPL10A MAP2K3 DGKZ CDC37 PDK2 ASAP1 MCM4 HSCB EP400 CNBP GTF3C1 NDUFA5 SKA3 LSM6 EEF1A2 RPS12 STX11 TADA3 PINX1 RPS13 CNOT2 NUCKS1 ZFPM1 RNF149 EXT2 PDE11A CHUK CHD8 ALDH9A1 PEX14 HBG1 RPA1 POLR2E GTF2A1 LAMC1 UBA1 CASP2 IDH1 RELA NEK6 RAPGEF2 BPTF PPP2R1A TRIM65 HNRNPH2 PHF3 CAMK2B CALU RAD51AP1 RPL4 KIT FN1 CDCA7L POLL NUP85 EIF3J ACACA ZC3H11A NCF4 STK38 CGAS UBE2E3 NDUFB5 CDK13 UTRN FASTKD2 ATP7B TUBB2A S100A4 RAB12 AIFM1 IRS2 USP10 POLDIP3 DAB2 MRPS33 APOC3 KPNB1 NAA25 ETFA CHAF1B NSD2 SIRT7 CASP4 NUP155 CTBP2 NCAPH2 RPL24 POLR3C HAX1 CBFA2T3 INCENP NEK5 AIMP2 HPGD TAF1C POM121 VPS39 CDK1 ARNT PLIN3 EIF4ENIF1 ARHGAP21 COPS4 PTCD3 LYPLA2 STMN1 HSPA9 DNM2 CTH ACO1 HSD17B4 ANP32B ZNF598 TOP2A RRAGC TMLHE IFITM3 NUDCD2 RPL12 RAD51 SCARB1 ALYREF CSDE1 MAP2K5 OGT STK38L TOP1 SCAF11 MFF NMT1 GMNN NDUFC2 EPB41 FBXO28 SIRT5 EDF1 SLC12A7 IMPDH2 SLC29A1 LEPR MTR RNF20 MAP2K1 SPRY4 DSCAM KIF2A PELP1 CALCOCO1 SMC4 RMDN3 GFI1B FADS1 RINT1 UBXN8 CCND3 NCBP1 ANK3 STK17B ALDH1A1 ACTN4 RNF14 FOXJ3 POLG VIPAS39 MCAT CAMKK1 SUFU TYMS RB1CC1 RFC3 CENPH CAD MRPL19 NCAPG HSP90AB1 GRK5 PAN2 PHRF1 TNIP1 NDUFA12 RAC1 FIP1L1 RNF2 PER3 ZBTB7A TARS1 STX8 AFF1 INTS14 MAF1 ZFP91 FUNDC1 ATP5F1D ATXN10 CDK20 CDC20 BNIP2 BAIAP2 NFKB1 DCTPP1 MICU1 DCK PEBP1 TRIM11 NACA VPS72 RNF146 F5 KCNH2 CEP43 PLD1 HK2 NOSIP SF3B3 PIM2 SUCLG1 GK CSF2RB PDHX KHDRBS1 PHB2 PRKCB SLC9A1 IQSEC2 AURKA S1PR4 FHIT EPN1 TRAF3 INTS9 GRK6 RPL21 STAT2 VHL EXOSC4 LMAN2 NDUFS3 GPS1 GDAP1 VPS33A CDK5 GPX1 UBAP2L TAF12 DFFA PBXIP1 ARHGAP35 RAB5B SPTLC1 ME2 PTPRS BMPR1B RPL19 RPS15A FBXL15 SASS6 PIK3C3 MRPS30 RAD9A CDK12 E2F3 APBA2 RPS27 CUL5 TPI1 SHOC2 CCDC124 PARK7 TUBB3 HSD17B10 RRM1 GLUD2 EGFR RAB3IL1 FBXW5 FXR1 CLTCL1 MDH2 RAB32 SNAI1 NDUFB9 PAXIP1 PTPN11 PSMC2 ECSIT ATG16L1 YARS2 SYVN1 AKT1S1 GRB10 ATP6V1A NFKBIA TUBA8 CENPE TSC22D1 RPS6KB2 PCNA PSMD1 DYNLL1 SNRPB PLK1 DHPS CEP135 DUSP22 SF3A3 PRMT1 SLC12A2 GSPT1 CYBA BCKDHA PYGM DNMT3A ADNP DYNLT1 CCNA2 SRPK2 TTBK1 ASF1B STAP1 TIMELESS PRKAR2B SH3GL1 RDH10 HDAC2 INPP5D RNF170 ARVCF ATF6B GAK RIOK3 NFX1 CD44 POLG2 RECQL4 PTBP1 LNPK RAB6A DHX30 AEBP2 DHX36 RELN CCDC6 CBL SHPRH JMJD1C MRPS28 NAA15 XRCC3 GLUL PRMT5 AXL GATA2 ZDHHC2 STK3 YTHDF2 NDUFS2 EIF3I RNF123 LRSAM1 UQCRB FBXW11 SLAIN2 GOLGA2 CEP350 ATP2B4 SARS2 GEMIN4 NFKBIB HYOU1 ARHGEF2 KLC1 PRP4K HCLS1 OPTN SUPT3H EIF1 CTSL APOH MRPL21 MRPL17 POLR3E EIF4H RAB6B ARHGAP30 HOXB4 PHF6 OPA1 ABCF1 MRPL28 FYN RPS27L RPL30 GOT2 NFATC1 EXOC6 UBE2G2 BRD3 DCTN2 CD70 CBX1 UBE2D3 NUP35 NCBP3 CHEK1 KDM5C RBBP5 NLK EEF2 DYNLL2 GSK3A PIK3CG RPL35A MKI67 HDAC7 LARS2 USF2 MMUT PLAUR TRIM27 ACAT1 TYK2 MRPL55 SORT1 NPRL2 NDUFS1 TFRC CHN1 HACD2 RMND5A TCF20 NAA10 RFX5 LASP1 TBXA2R ATG101 KIF22 KALRN BCOR RBM15 RPS18 GAB2 TBC1D7 RPS28 PPP3CA IMPACT ENY2 MAPK10 DOK3 TRAPPC9 CNP GIGYF2 PYGL LCK UNG BRD9 KHK MGA HAUS5 LPCAT1 MRPL30 CNOT1 MYC VPS11 PMS1 IDH2 SKP1 SON MACF1 CNOT4 VAMP8 PTK7 KLF16 SAE1 TOMM5 WDR48 EXOC3 SUGT1 EMSY MIS12 GTF2E2 TTF1 PPP2R5C PSIP1 NDUFA3 MAP3K3 NR2F2 SMPD1 CBX8 WDR59 RPL28 UMPS BMPR2 B2M KIF11 SF1 PKM NPM1 XIAP RAC3 UHRF1 GLYR1 CS GGNBP2 RALY HCK POLR2C MEF2C SYNJ1 UBAP2 SNX8 SLC38A1 DLST CHEK2 PSMD12 CDK2 PTPN2 HSPB1 NOLC1 WDHD1 SP3 THEM4 USP1 SNUPN FBXL20 PARP1 TMOD1 TRIM4 RAD17 ADSS2 AURKB MEX3B ODF2 DNAJB12 SMARCD1 PLK3 BMPR1A MRPS18A UBQLN2 STRN4 ICAM4 DYNC1I2 ABRAXAS1 NCAPG2 HMGB2 TUFM HARS1 MAT2B SOCS2 ABCE1 DARS2 SCD DRG1 BCL7B SRCAP KIF20B SLC36A1 GNE MAD2L2 SH2B3 EPHB4 CSNK2A1 NCF1 CD82 SMURF1 UBXN2B UBE2R2 LGALS3 BCKDK FASN NAA20 NUP43 RPS21 DYRK4 USP20 HSF1 BNIP3L ISYNA1 PTRH2 HMBOX1 WASL GAR1 TAF6L RPS6KA1 RHOT2 FHOD1 NDUFA9 MAGEA3 MITF NARS2 DYSF UBE2J2 WEE1 POLR3H KRT10 HECTD4 STAT6 UBE2O NLRX1 DLAT ST3GAL4 BTK SPTA1 FZR1 NDUFS5 CDK19 NUP188 NFIC TELO2 PRKCI INSR RAD18 MAPK14 RAB9A TTF2 DDB1 TSC2 MAGEA6 LDLR MDH1 HAUS6 ITPR1 GNG2 PAICS EPB42 POLR1E MTHFD2 RIPK1 PSMA6 POLD1 GALT PITX1 SNRNP70 MARK1 UBE2J1 ETFB MLH1 EXOC4 PPBP CAMK2A IL1RAP NCAPD2 POLR1B FKBP5 PHIP MAP1A SPTB ATP5PD ANAPC1 BUB1 GLS2 SVIP PPP3CC CCT7 UBXN6 RPL10 PSMC3 AKAP13 RPS8 ARHGAP5 POLA2 STAT1 ST7 ZWINT POLR1A CCNY PSMB1 BLM STK4 ADA LYZ ARHGAP22 ATP5PO EIF2B1 SIRT3 FZD6 TRIP13 RPS14 RFWD3 EIF3C PHGDH SAR1A PIEZO1 EEF1B2 MAP2K2 UBTF RACK1 YWHAH KCTD10 IMP4 SEC23A RB1 RAB11FIP1 LCP1 BIRC2 ATRX CCAR1 SEC24D PML BACH1 ROMO1 SMARCAD1 CDK8 RNF31 NCOA3 SAMM50 PFAS SLC2A1 PVR DHFR ARL4A PDXDC1 FADS2 PRKD2 EEF1D PRKCA MAPK9 IRAK3 PPP3R1 PYCARD RRAS2 VTN VARS2 CCT5 NCOA4 ANLN CSNK1E MRE11 CNOT3 PDHB SLC4A1 MARK4 RFX1 MED16 ALDH5A1 TRADD PRDX2 SGK3 MTMR3 DBN1 NDUFS4 S100A13 UBR1 PSMC4 SLC4A2 ING3 RPL18 SQLE GMFB RNF25 TCF3 XPO5 PPP5C USP14 ARHGAP6 SESN2 PLG KLHL7 PRDX3 PEX19 MRPL9 FLCN MAPKAP1 ERAP1 HAT1 PHKG2 ARHGAP4 SPEN CD74 ESRRA PDE3B UBE3B ADGRG1 H2AC21 RPS5 CHMP4A KPNA3 PIP4K2A NES BRAF CD151 VEZF1 CCNT1 SNRPD1 PLSCR1 CHMP1B PPFIA1 POLR1D ZNF292 MRPL16 DDOST SEC14L2 SEC23IP CUL4A TAF9 PI4KA MCRS1 RHOH MUC1 DAZAP1 MRPS31 RAF1 EIF3M DFFB CHCHD1 CDCA8 CTPS1 MYLK3 AMD1 LPIN1 SFXN1 NSUN2 THBS1 CPT1A CHAMP1 SSH1 TUBB4B ST6GAL1 CASC3 MAPRE1 SERPINF1 IRF2 RBM8A SNRPA1 CSNK2A2 EEF2K STIM1 PGS1 PICK1 MRPL43 KIFC1 ACTN1 BHLHE40 ATF7 NDC80 HLTF CKAP2 ING2 NUP37 HNRNPC ARID3A CDK11B PEA15 EIF2AK1 KIF3A UPF1 PUM1 JUN POLR3D RALGAPA1 WDR24 KAT5 SGTA MCPH1 PSMC6 LTC4S NUP205 MAP3K7 ROR2 EIF3E PHF1 RIPK2 TBL1X ARID4A PSMB7 TAB2 PIGBOS1 ANPEP TERF2 GFPT1 CHMP2A CLK2 CTSD RPS6KB1 THOC2 STRAP SCAMP3 ASF1A TACC3 CDC6 SNRPE ATM ALOX5 PSMD13 WNK1 SIL1 EXOSC9 STARD10 DLGAP5 IRF9 PAK1 PLK2 CTSS HECTD1 ADRM1 TUT1 RAE1 REEP5 ADD2 UBAC1 SNRPF MTHFD1 MRPL39 TRIM58 FBXO5 NUP160 PKN1 KIF20A TUBG1 STIP1 LMNA SCYL1 RPS27A INTS13 ATAD5 GOPC CAST MCRIP1 DDX21 RPL27 PNN SP100 HOOK3 STUB1 KATNAL2 KIF5A SLC25A20 PSMA4 FOXK2 COLGALT2 IRAK1 SOD1 RPS9 TRIM26 SLC9A7 BCL2L11 POLR2B ABL1 FBXO6 PRAME WAS OGDH ORC6 MRPL22 GMPS GLS MAP4K2 RPL15 RPL32 ULK2 RACGAP1 DUT RPS2 NOL9 PPP1R8 RASA1 TTK PLCG1 RP9 PGK2 UBE2C DLK1 ASNS CD3D NEK9 PHKA1 PAIP2 PSMD6 PSAT1 GSTM2 CERS6 USP7 DERL1 BTF3 CAPN2 LRRFIP1 MAP3K5 ATG4B STX10 SENP1 CLCN3 RHOT1 MRPL35 NEB WIPI1 ZFYVE1 CHLSN MSH2 HNRNPL ADGRE5 PJA2 B4GALT1 CHD2 VPS33B TTBK2 NSF SKI SNAP29 BIRC5 GART IMMT PBX2 NR1H2 PRCC NDUFA8 SOAT1 TOM1L1 BCL10 AQP3 KEAP1 EIF4A2 SPTBN1 MORF4L2 SLC25A12 CERS2 PTPRJ ADD1 LTN1 RANGAP1 FBXO45 TIMP1 SCAP RPS4X RLF ITGB5 POLR1H CC2D1A NFS1 ATXN2L GCHFR PRDX5 GC CDK4 FABP5 OTUB1 DPY30 EIF2B3 QARS1 PPP4C ZNF318 SUPT6H DGAT1 ALDH3B1 RNF181 PPP2R1B IRAK4 PEX13 PCGF5 CUL4B POU2F1 CLU UBE4A CISH STK25 TIMM44 G3BP1 ILK TNPO1 HNRNPD COPS2 TOLLIP FBXO22 BAG4 STXBP2 VPS16 FADS3 LTF COPS5 DLG1 CDK6 TRAF4 UBE2B NAT10 NDUFB7 EIF3A G6PD CSE1L RPL36 CCNB2 UBXN1 AGL MRPL15 COMMD1 PDCD10 EIF3K CORO1B RPS15 TUBB4A SLC25A1 ARFGAP3 ACTG1 RRN3 ACIN1 TRA2B CCDC50 CUL1 IGBP1 CCNL2 CRADD CENPK POLR3G BAG5 LYN MCM2 GEMIN6 LIG4 PPCDC RNF214 BAZ1B MICU2 WDR62 SLC67A1 OAT FGR CIT XPA TACC1 MME TPX2 ECT2 EIF3B ARHGAP15 SKP2 TADA2B EIF3G ARHGAP11A FKBP4 F11R RAP1GDS1 CYCS CENPL DDX5 EIF4EBP1 EIF4G1 UHRF2 TUBGCP5 RPLP0 ADAM19 NCOR2 RPAP2 ACADM CBFB ULK1 DNMT3B MTHFR AGK SEC13 CAPRIN1 ASPSCR1 MMP3 EIF5 CEP97 CTNNA2 URI1 LATS1 NFAT5 ITCH NIFK LARP4B MED29 DEF6 NEK2 TOMM20 KCNN4 NEDD4L SDHD IL2RG NCS1 IL18 GOT1 PRIM1 HBG2 MRPS7 ARHGAP9 DIAPH1 CDK2AP1 ACVR2B DOCK2 RPLP1 MYO6 CDK11A NCK2 SETD2 GNA15 CSNK1D PSMC1 MTMR2 REL GLIPR2 SNX9 NECAP1 ACD PLA2G4A RCAN1 CEP131 HECTD3 SIRT6 EIF1AX SAMHD1 EXOSC3 IKZF1 HSPA8 PRPS1 ELP2 ANXA6 KIF14 MYH9 UBE2T PTK2B WDR83 SNRK PSMA1 SH3BP5 KATNB1 RABGGTB MPHOSPH10 COA3 KLHL18 CLIP1 MKNK1 PSMB3 CDT1 HNRNPK PDPK1 CNOT6L POLE SHC1 CNOT12 RPL18A MYO1C EIF4A1 UTP3 TDG EIF5B CARD9 HAUS4 FNTB RPL23 ABCC4 PIM1 DOK2 TRIM29 BTRC MRPL50 PKLR ANAPC7 PRDX6 MED18 STAT5A HSPH1 ARHGAP25 BMP2K NBR1 JUND ACVR2A NEO1 RPS24 RPL13A FMR1 IPO5 CDKAL1 RUNX1 ROBO1 PRICKLE1 CFH ZNF281 EXO1 BCKDHB CBX2 ZFPL1 CNN1 RPL7 HPSE2 SUCLG2 TP53I3 JAK1 RPS6KA4 MAP2K7 CEP55 LONP2 SNRPA SDF2L1 RCSD1 NADK LIMA1 CUL3 ACTR8 DAG1 TAOK1 MAPK8 PCBD1 ARG2 GTF2B NHEJ1 CASP8AP2 APC SLC30A9 HBP1 JUP PFKFB3 RIOK1 CBX4 GTF3C4 SLC38A2 CCT4 MYH10 GAB1 LIN28B ARSA NPRL3 PITRM1 ITGA4 PDCD4 MAOA RAD1 SURF1 HAUS1 NTRK3 GP1BB EEF1G TARS2 POLD2 ABI2 GRK2 POLE3 PAPOLA SPTLC2 POLR2G SRC ARHGAP18 AKR1C3 MAD2L1 SLC11A2 SLC12A4 POLE2 SLC44A2 TP53 KPNA1 ERMAP CLIC2 MPG S100A6 CAMK2D VARS1 NOP53 KIF4A PIK3R2 SLC3A2 LIG1 PEX3 USP5 ASXL2 HTRA2 RPL6 DSTYK RPS3 COL6A3 HAUS2 PCLAF ELL RICTOR IDE BRD2 KHSRP ZNF511 BRF2 NUSAP1 TOPORS APOE MTX2 SPDL1 HERC2 VPS8 WAC MINDY3 CLK3 MNAT1 CCT6A CHMP7 DYNC1H1 SELENOF UBIAD1 AHSA1 PTPRZ1 ZYX ARRB2 UQCRQ MED22 TPT1 USP22 RFC1 COL12A1 MLLT11 ANXA3 RBM38 DDAH2 CNOT8 RPL22 PPP4R3A PGR DLD NUDT3 GTF2H2 SEPTIN9 AKT1 SEMA7A PGLS MOB1A MTA1 RPAP3 MRPS9 GOLPH3 PSMB10 NDFIP1 UBN1 RAP1GAP LONP1 C3 CTSH ADAM10 BIRC6 TXN2 ERCC8 GBF1 HMGCR KDM2A POLR1C CAT PUM3 NSMCE2 LAS1L MTX1 BCR SMAD5 VBP1 HMOX2 PLEK PSMB2 EIF2S3 PKMYT1 DET1 ALG2 AGRN RAB38 SPAG5 ERCC6L LARP1 AKAP11 INO80D PFDN2 G3BP2 USP9X PCM1 UCKL1 PFKFB2 RPS25 IKBKG FIS1 SLC20A1 YIF1B RPS7 RPS6KA6 MYLK NDUFB4 SRP68 SDHA CERS5 RNMT BZW2 TRIM13 POLR2D PRKDC ABL2 SPAST RPL22L1 NFATC3 BUB1B NUP107 FNIP1 TOP2B NDUFV1 PIP5K1C PSME3 PPP1R2
Column: 12964_2025_2185_MOESM5_ESM.xlsx-Signaling_proteins-Unnamed_1

Paper: PMC11987405 (part 1 of 2)
